Paper: PMC11758390
Gene lists read by software from the paper's tables and supplementary files (Rummagene). Names were converted to human gene symbols, whatever the organism studied; row order is not kept.

Column: 41598_2024_80519_MOESM3_ESM.xlsx-Sheet1-resLFC_of_798_exclusive_DEGs
Genes (351): ANKRD36 CASP3 HOXB2 PLEKHA8 ZNF778 ATXN7 RHPN2 SLC7A5 TRIB3 BMP1 BIK ANO1 CSGALNACT2 BHLHE40 LEMD2 ADCY4 SPHK2 KDM3A CDC42BPB PDLIM2 ZNF275 P4HA1 PPM1M PDE8A CERS5 ITCH SLC9D1 MAN2A2 TANC2 TPBG AGO4 ACE RGS19 MAP3K11 CARD11 SCMH1 C1orf210 LZTR1 DOCK9 FKRP MRC2 ZNF37A VEGFA TRIM27 IQSEC1 CDC42SE2 PRR36 CMTM4 KRAS FUT2 PITPNM1 JDP2 DLK2 LAMA5 IL27RA RASGEF1A SUN2 ZNF251 FRS3 VAV2 BNIP3 TM4SF19 ADM ZMIZ2 PRSS21 ADCY3 TMEM200B TNRC6A CDC42BPG ABCC3 SPATA2L CHD7 CACNB1 MED22 ATP8B2 KCTD15 RBAK EIF2AK2 SDC4 INF2 SPRY4 DBN1 KCTD9 TDRD7 EML5 SNAPC2 TMEM263 KIFC2 ALDH1L2 XBP1 CBFB SPRY2 KDM7A SPANXN5 KIF12 IRF5 ZNF282 SHTN1 TES RENBP NPEPL1 SLC2A3 DSG2 ZNF397 HCCS SPART HRH1 ULK2 GSR PTPN9 LPCAT1 EIF5A2 TRIM47 TNK1 CELSR1 SLFN12L SERPINE1 PDLIM7 SAP30 PPFIA4 MUS81 PTPDC1 DYNC2I1 MED30 CCDC57 ZC3H7B MFHAS1 ZNF587 WHAMM PPP3CC TLCD5 VLDLR SPATA20 MOB3C SNCA PKD1 CUEDC1 NRBP2 FAM169A SPEG AIFM2 TFB2M ANKRD52 ZNF224 SNX25 GPAT4 KLF8 MEX3D ZFP28 WDR44 WNT7B CCDC88A ENC1 TACC1 PLXNB3 PLK3 SMAD4 SH2D3A RCOR1 ZNF805 CYSTM1 RALB NINL PDCD7 ARFGEF3 LARP1B PTP4A2 SYNC TSPAN17 MTHFD1L CGRRF1 BCOR HUS1 CDS2 PLOD2 MYL5 PARP4 KRT8 SLC37A1 CD276 ECHDC3 TGIF1 DZIP1L MTRFR DBNDD2 LRP1 TRIM11 CTSZ SHLD2 FAM219A RAB17 MNT TP53I13 UCHL1 FTH1 EPPK1 ATP9A PXK ZNF160 TNFRSF18 SEC24D SELENOS CEP164 PLEKHA2 RPA4 APH1B MID2 SIPA1 PAFAH1B2 MOAP1 FAM241B LIMD2 CTBP2 ZDBF2 SLC2A1 SH2B3 ZNF319 ERICH5 TLNRD1 CFL2 NOL4L PYCR2 SEMA3B NOXA1 FPGS PKN1 IFNE LRRC42 MLLT6 HSBP1L1 KLHL42 RASSF3 FAAH TTC9 ZNF514 GALNT4 KCTD11 STBD1 DGCR8 TRAF5 ITPRIPL2 UST TRIM56 TRAF2 OSGIN2 POFUT4 SLC6A9 MAN1A1 OVOL2 SNX10 PCNX3 ACADS TXNRD1 TNS1 GAN PCK2 SLC1A4 DOCK11 HSPG2 CDKL2 LRRFIP1 SDC3 GOLT1A PEAR1 GFPT1 DDIT4 KDM4B CBS MIEF2 ANKRD13B ZNF284 SPIRE1 PTP4A3 SMC5 FLVCR1 KLHL9 ARFGAP3 DCAF4 UPRT ATP2B1 CORO7 KXD1 DENND6A FBXO9 SMARCA1 ARHGEF16 SMIM24 WTIP CERS2 GDPD5 PDK1 VASP BCORL1 CDC73 LIMD1 CREB3 ABHD17A DEAF1 CLCC1 ZNF664 ZKSCAN2 ZNF354B SLC38A1 AGPAT2 HELZ2 ZNF416 CRIP2 RNF34 CTBP1 LTBP3 RAB6B UBE2Q2 DGKQ CHST3 EID2B RAB11FIP2 KLF13 EPOR USP35 VPS9D1 TMED5 MICA LYG1 NEIL1 ZNF337 DDHD2 PPP1R26 RASSF1 DVL1 CCDC149 C19orf12 TNRC18 PHETA2 RSKR SHLD3 DENND3 KLF12 KATNAL1 SRMS SLC4A2 RAB11FIP3 CAPRIN2 MTHFD2 LHFPL2 SYNPO NACC2 L3MBTL1 CLDN7 IMPA1 CAMK1 ABCD1

Column: 41598_2024_80519_MOESM3_ESM.xlsx-Sheet1-Unnamed_7
Genes (382): CNFN EIF4EBP3 GDPD3 NCAPG PFKM HPSE COX4I1 CRYAB CALM3 OASL BACC1 MT2A TBL3 SSRP1 GET3 ADIPOR1 PSME2 NT5E GEMIN4 NAV2 CDH16 EDN1 CEMIP DLGAP5 CKAP2L MYG1 CCNB1 MRPL11 UQCRHL SCNN1G ACO2 ABCD3 ZNF365 NRP2 HDAC5 NXN CCDC80 HADHB RASSF5 HMMR GLIPR1 SLC35A4 RAET1L XRCC1 CFAP144 MT1H KIF4A MT1X RPTN COMMD1 FILIP1L PDCD1LG2 ARG1 RRM2 PPP1R7 JMJD8 MCM5 OVOL1 HSPB8 LYPD5 HAL LTBP2 ARL4A GPR155 NUCLEOLIN ADD3 FOXM1 CITED2 RNASET2 CRELD2 KRT80 CTNND1 H2AJ TYMS TINCR KIF11 SPRR2D SDHD IPO4 THBS2 NBAS BACE2 MT1E KRT23 MRPS9 EIF3H GJA5 RPL18 TENT5B DDX60 TCN1 SAC3D1 C1orf198 ATP5PB POLR2K RND3 ABCA12 WDR18 MMP28 NTHL1 TMPRSS11F DKK1 THBS1 SMC1A TGM5 WEE1 ERV3-1 MPC1 KITLG GPR107 TUFT1 FBLN1 SPRR3 NWD2 MTMR4 NLRP10 NAP1L1 PSME1 OS9 PHLDB2 COQ3 KRT24 XDH PRAF2 HCAR3 SLC35B2 DHRS9 SLC44A5 MCEE HIF1A CDT1 SMIM5 SCNN1B COX7B SERF2 TOM1L2 PHYHIP TMEM237 GAB1 SYT8 DAAM1 SEMA4A COPZ1 CEP55 HLA-A VPS51 IFI44 CEP15 CKB GJA9 SAPCD2 TGM3 NDC80 MIEN1 BTF3 C12orf57 MIOS HJURP LY6G6C RHOB PRC1 PPARD SORL1 ZNF385A UBALD2 CLDN4 DQX1 SCAMP2 FAHD2B WDR54 CDKN3 CHMP2A ASPM HSP90B1 FST AP1B1 MYL6 COX7A2 PMEL EHF NKPD1 CHP1 RPS4Y1 CTSK MT4 COL17A1 DIAPH3 NALF2 BSCL2 MCM7 AQP3 TM9SF4 OAT RPL39 SIPA1L2 NAA38 AADACL2 SPATA18 GSDME TUBB2A OLFM2 SPPL3 MAP3K8 COPS8 MAOA COTL1 TMEM160 MFAP3L PFDN5 LMO7 MGME1 COX6A1 FIS1 IL1A SLC44A3 ZSCAN31 PSMB6 EEF2 RAB1B OVCH2 NUCB1 CDSN PPFIA3 BUB1B CLCA4 DNAAF5 ISG15 ATP6AP1 SLC44A2 EMC7 RPS10 WDR83OS ATP2C2 NOLC1 MPDU1 NACA UFC1 SSBP3 CYP24A1 TNFSF9 CD68 CTSH RUNDC3A FLG TIMP3 PSMA2 SKA1 INPP4B MAFB NAT14 ABTB3 TECR SLC30A1 TPRG1 NDUFS3 NDUFA11 DLX5 KLK13 CBX4 BIRC5 VPS52 SCAMP4 EPHB3 PDZD2 ERGIC3 ID4 STMN1 SGK1 SEMA3C TNNI2 TFAP2C MRPL21 DHX40 TPX2 SCARB1 PELI1 CCNA2 LTB4R2 SERPINA12 PCDH7 KIAA1143 SLC15A1 IL38 MT1F B4GALNT3 VASN GMNN KIF20A TSPAN9 CHCHD2 CLTB NUDT9 CDC20 ACSS2 GALNT5 PSG4 SERPINB2 MT1M GRHL1 LIPN KRT9 TMEM50B PABPC1 UBE2C PIGS CD81 FNIP2 MN1 BUB1 YBX1 SEC11C PSMD13 REXO2 C1orf74 DPP4 RGS2 HLA-E CDK2AP2 CES4A SNRPF ZBTB7C SESN3 CCNB2 FAM89B POLR2F POLA2 SHCBP1 QPRT LMAN1 KRT4 ROBO1 CGN MYBL2 SYNGR1 PLK2 GBP2 PSORS1C2 COMMD9 RBP1 AURKA CFD RASSF10 MSX2 RAB13 WDR62 LCE2B NCAPG2 COQ2 ZHX3 TRIP13 TMEM101 GLIS1 CDC23 NDUFB11 XKRX EXO1 STX19 TSLIG1 FANCI CDCA5 TMEM205 KIF2C ASPRV1 PSMC5 NCF2 USP54 B2M PSD3 VPS35L IDH3B CENPF PBK BCL11B ATF6B DCTN3 MCM10 KRT15 RPL41 MYCL HAT1 NSA2 SKA3

Column: 41598_2024_80519_MOESM4_ESM.xlsx-Sheet1-Unnamed_1
Genes (200): COXFA4 ATP6AP1 ATP6V1D NDUFB3 GOT2 CPT1A NQO2 TOMM70 DLST ALAS1 ECH1 DLD VDAC1 COX10 IDH1 NNT OAT PDP1 NDUFS8 MDH2 AFG3L2 LDHB SLC25A3 NDUFC2 GPI NDUFA7 HADHB MRPL11 AIFM1 MFN2 SURF1 NDUFA3 ATP6V1G1 MRPS30 COX15 ATP5F1E ECHS1 MPC1 HSPA9 ALDH6A1 MRPL34 TIMM17A CASP7 LRPPRC ATP6V0E1 CYB5A NDUFA9 ATP5F1C DLAT NDUFC1 FXN NDUFB5 CYC1 RHOT1 NDUFB8 POLR2F MRPS22 ACO2 HTRA2 ACADVL ATP1B1 HADHA NDUFV1 ATP5MC2 ATP5F1D ETFA NDUFS4 ATP6V0C ATP6V1F IDH3G MRPS12 ATP5F1B PHB2 ACAA2 COX6A1 PDHX COX5B ATP5MF NDUFB1 ACADSB COX7B NDUFB7 SLC25A12 NDUFS2 OGDH ATP6V1E1 IDH3B TIMM9 UQCR10 COX7A2L COX5A COX11 POR GRPEL1 ACADM TIMM8B HCCS COX7C CS RHOT2 CYB5R3 DECR1 BAX NDUFA1 PMPCA RETSAT UQCRFS1 OPA1 SDHC COX17 OXA1L NDUFAB1 MDH1 SLC25A4 ETFDH NDUFS3 ECI1 ATP5PF ISCA1 COX6C COX6B1 COX7A2 NDUFS7 MRPS15 MGST3 UQCRC2 MTRF1 SUCLG1 UQCR11 PHYH ATP5F1A SDHB FDX1 HSD17B10 NDUFS6 BCKDHA ACAA1 VDAC3 SDHD COX4I1 ATP6V1H SLC25A5 IDH2 MTRR ATP5PD ATP5MC1 TIMM13 TIMM10 TOMM22 LDHA MTX2 NDUFA2 ATP6V0B ABCB7 UQCRC1 NDUFA5 ATP6V1C1 GPX4 NDUFB4 MRPL15 MRPL35 ATP5MG ATP5PO SLC25A11 FH ISCU SUPV3L1 PRDX3 TIMM50 ATP5MC3 NDUFA8 SLC25A20 IDH3A ACAT1 NDUFA6 COX8A UQCRB PDHA1 NDUFS1 UQCRQ BDH2 SUCLA2 TCIRG1 SLC25A6 ETFB NDUFV2 PDK4 GLUD1 NDUFB6 PDHB MAOB UQCRH IMMT ATP5ME SDHA ATP5PB VDAC2 MRPS11 NDUFB2 CYCS

Column: 41598_2024_80519_MOESM4_ESM.xlsx-Sheet1-Unnamed_2
Genes (200): PMS2 SMC1A AK2 CDK1 NUP107 POLD3 SSRP1 HELLS ORC6 CTPS1 CCNB2 STAG1 CDCA8 PRKDC NCAPD2 BRMS1L WDR90 SNRPB ANP32E RACGAP1 ZW10 MYBL2 SMC4 PCNA SUV39H1 MCM3 RRM2 LUC7L3 PDS5B DDX39A BUB1B EZH2 CDKN1A ING3 TRA2B CDKN3 SMC6 CIT HMGB2 UBR7 LIG1 RAD51C DEPDC1 CDKN1B SPAG5 TP53 TFRC DNMT1 HNRNPD H2AX RFC3 MCM2 XRCC6 RAD50 PPP1R8 TMPO MRE11 HUS1 EXOSC8 BIRC5 SRSF2 ATAD2 PSIP1 CHEK2 STMN1 LMNB1 MELK RAD1 DEK CDK4 RANBP1 KIF2C PPM1D CENPM MTHFD2 PSMC3IP MKI67 CDCA3 H2AZ1 CDC25B TUBB GINS3 MLH1 ORC2 ESPL1 CCNE1 SLBP NUP205 POLD2 DCTPP1 PRDX4 PLK1 PAN2 MCM4 SRSF1 NASP PAICS CDC20 CCP110 CBX5 MYC CTCF UBE2S CKS1B TCF19 PRIM2 POLD1 POLA2 NOLC1 SHMT1 FASTKD4 MMS22L DLGAP5 POLE4 NBN UNG RFC1 RAD51AP1 DSCC1 DCK SPC25 MSH2 HMGA1 NAP1L1 PNN SYNCRIP NME1 AURKB KIF4A POP7 SPC24 CNOT9 DCLRE1B GINS4 TOP2A USP1 MXD3 CSE1L PA2G4 TK1 ASF1A PRPS1 WEE1 POLE E2F8 DIAPH3 XPO1 EIF2S1 KIF18B RFC2 KIF22 BRCA2 TIMELESS PTTG1 RAD21 MCM6 DONSON RNASEH2A PLK4 IPO7 NAA38 PHF5A RPA2 TUBG1 HMGB3 TACC3 DUT HMMR GSPT1 NUDT21 RPA3 KPNA2 CHEK1 GINS1 CENPE SMC3 ILF3 BARD1 NOP56 LBR NUP153 AURKA BRCA1 UBE2T MCM7 JPT1 RPA1 TRIP13 CDKN2C MAD2L1 CDC25A MCM5 LYAR CDKN2A ASF1B TIPIN RAN EED CKS2 RBBP7

Column: 41598_2024_80519_MOESM4_ESM.xlsx-Sheet1-Unnamed_3
Genes (97): CSF1 GMPR CXCL11 IFIT2 PARP12 CNP LPAR6 UBE2L6 IFIH1 IFITM2 CMPK2 SELL LY6E HLA-C IFI27 TRIM21 TRAFD1 PSMB8 SLC25A28 PARP14 ISG15 B2M LGALS3BP CMTR1 CD47 MOV10 SAMD9L ELF1 RNF31 IRF9 SAMD9 IRF1 PROCR ADAR RTP4 LAP3 TRIM5 NMI EIF2AK2 UBA7 PARP9 MVB12A BATF2 PNPT1 BST2 HERC6 IRF7 IL7 TXNIP GBP2 RIPK2 TRIM25 CCRL2 TMEM140 OAS1 C1S IFITM3 OASL TAP1 USP18 IFI44L CXCL10 TDRD7 RSAD2 STAT2 PSMB9 MX1 IFI44 CASP1 LAMP3 IFITM1 ISG20 IRF2 WARS1 DHX58 DDX60 IFIT3 PSMA3 IL4R SP110 PSME2 PSME1 PLSCR1 NUB1 IFI30 CD74 TRIM26 TENT5A IFI35 NCOA7 EPSTI1 IL15 HELZ2 CASP8 GBP4 TRIM14 OGFR

Column: 41598_2024_80519_MOESM4_ESM.xlsx-Sheet1-Unnamed_4
Genes (112): NR3C2 IDH2 NEDD4 PNPLA8 SERPINA6 ABCA1 PEX11A MLYCD GNPAT PECR PEX26 RXRA CYP7A1 PEX16 HSD3B1 ALDH9A1 AKR1D1 ABCA9 DIO2 SCP2 AGXT ACSL1 RETSAT PEX11G NR1I2 PEX19 HACL1 ALDH8A1 KLF1 ABCA6 ABCD2 APOA1 ABCA5 DIO1 FDXR CH25H ABCG4 DHCR24 RXRG PEX6 NUDT12 ABCG8 ABCD1 PEX7 PHYH LIPE SLC67A1 PEX13 NPC1 CYP7B1 RBP1 ACSL5 CYP8B1 FADS2 SLC27A5 GSTK1 SLCO1A2 ISOC1 PXMP2 PAOX HSD17B4 ABCA4 HAO1 LONP2 IDI1 TTR ABCA2 HSD3B7 PFKM SLC29A1 AQP9 ABCD3 CROT GC EPHX2 NR1H4 HSD17B6 ALDH1A1 CYP39A1 CYP27A1 SLC35B2 PEX12 SULT1B1 ATXN1 TFCP2L1 SLC23A2 ABCA3 AMACR OPTN LCK BMP6 IDH1 GNMT HSD17B11 GCLM ABCA8 SULT2B1 PIPOX SLC27A2 PEX1 BBOX1 EFHC1 SOAT2 CAT CYP46A1 SOD1 SLC23A1 FADS1 BCAR3 NR0B2 PRDX5 AR

Column: 41598_2024_80519_MOESM4_ESM.xlsx-Sheet1-Unnamed_5
Genes (200): EDN2 BRDT KCNE2 TENT5C SELENOP SCN10A MAST3 MYOT NPHS1 CLDN16 GAMT ACTC1 TNNI3 MYO15A TCF7L1 P2RX6 AMBN CYP11B2 SLC6A3 SPRR3 CCDC106 SLC25A23 SNN CAMK1D GPR3 GPRC5C GP1BA MEFV CYP39A1 MAGIX ABCG4 PTGFR RIBC2 IRS4 SCGB1A1 CPB1 CACNG1 ARHGDIG SGK1 GTF3C5 CELSR2 LGALS7 PTPRJ EPHA5 PLAG1 TFCP2L1 CAPN9 KRT1 VPREB1 IFNG HNF1A CLPS WNT16 KLHDC8A ATP6V1B1 TLX1 PROP1 MTHFR PAX3 PDK2 IFI44L TSHB DCC SLC29A3 ZNF112 FGFR3 PAX4 OXT TENM2 GP2 CD40LG SERPINB2 CCNA1 STAG3 SLC6A14 CD207 PDCD1 SPHK2 PRODH ITGB1BP2 KCNMB1 KRT15 TFF2 SYNPO FGF16 ZC2HC1C CD80 ASB7 SMPX KMT2D CDKAL1 NR4A2 LYPD3 ADRA2C CPEB3 FSHB UPK3B CLDN8 NTF3 SHOX2 EFHD1 PCDHB1 CKM KLK8 RSAD2 EDN1 NOS1 ARPP21 CACNA1F GDNF HTR1B COPZ2 AKR1B10 SIDT1 DTNB BARD1 NUDT11 CLSTN3 TGM1 ABCB11 ENTPD7 PKP1 SERPINA10 KRT4 CNTFR KRT5 CHST2 COQ8A CALML5 BMPR1B FGGY SOX10 PDE6B VPS50 TAS2R4 IL5 TG COL2A1 CPA2 IGFBP2 MSH5 CDH16 TGFB2 GRID2 SLC5A5 SLC30A3 BTG2 TEX15 CCR8 MX1 ZBTB16 UGT2B17 KLK7 HTR1D IDUA SKIL KCNN1 IL12B SLC38A3 CHRNG RGS11 ITIH3 THRB SLC16A7 LFNG RYR1 ALOX12B HSD11B2 P2RY4 CALCB EDAR SNCB THNSL2 NRIP2 FGF22 ATP4A MYH7 GPR19 PRKN C5 NGB RYR2 NPY4R NR6A1 SLC12A3 KRT13 KCND1 YPEL1 YBX2 MFSD6 TCL1A DLK2 MACROH2A2 SPTBN2 INSL5 PNMT TFAP2B EGF SSTR4 KCNQ2

Column: 41598_2024_80519_MOESM4_ESM.xlsx-Sheet1-Unnamed_6
Genes (200): PIM3 JAGN1 CD151 RETSAT UBQLN1 STAT5A QDPR COQ9 ACADL STOM NKIRAS1 ACADS GPX3 DRAM2 PHLDB1 SDHC GPHN TALDO1 COX7B ITIH5 UCP2 ACAA2 C3 CDKN2C RNF11 BCL6 FABP4 ACO2 ECHS1 SSPN APLP2 CPT2 MRPL15 CHUK ATP5PO SLC1A5 NDUFS3 LPCAT3 SORBS1 IDH3A UQCR11 LEP COX8A ACLY ABCA1 OMD SNCG PDCD4 SPARCL1 PTGER3 YWHAG DBT UCK1 PREB GPD2 CS APOE PEX14 ACOX1 GPX4 BCL2L13 DHCR7 BAZ2A ENPP2 MAP4K3 PRDX3 SLC19A1 SAMM50 CMPK1 SDHB PFKFB3 REEP5 PPP1R15B TOB1 ANGPTL4 ADIPOQ TST FAH RIOK3 CYP4B1 DLD MIGA2 CMBL LTC4S DDT PLIN2 LAMA4 IMMT NDUFA5 TANK ACADM ME1 ATL2 IFNGR1 SOD1 RMDN3 MGLL DHRS7 RTN3 COL4A1 PEMT SOWAHC BCKDHA NMT1 ALDH2 CRAT LIFR ADIG CYC1 ITSN1 ATP1B3 ELMOD3 LPL REEP6 VEGFB MCCC1 AGPAT3 PFKL NDUFB7 CIDEA GBE1 RREB1 CAVIN2 DGAT1 ITGA7 SQOR AK2 RETN UQCRQ SLC66A3 ADIPOR2 SCARB1 ANGPT1 DECR1 COX6A1 MTARC2 HSPB8 ABCB8 IDH3G AIFM1 MDH2 ESYT1 IDH1 MRAP GADD45A ORM1 COQ3 TKT EPHX2 CD302 DNAJB9 GPAT4 UQCRC1 UBC CAT POR CCNG2 COQ5 ADCY6 COL15A1 MGST3 NABP1 GPAM HIBCH G3BP2 MYLK ARL4A CD36 GHITM SLC27A1 GRPEL1 ALDOA PTCD3 SLC25A10 MTCH2 FZD4 SLC25A1 SULT1A1 RAB34 DNAJC15 SUCLG1 PGM1 ARAF ESRRA ECH1 UQCR10 CHCHD10 SCP2 PPM1B PHYH LIPE DHRS7B CAVIN1 ELOVL6 PPARG ETFB NDUFAB1 DLAT HADH SLC5A6

Column: 41598_2024_80519_MOESM4_ESM.xlsx-Sheet1-Unnamed_7
Genes (199): SNN F2RL1 SOCS3 RELB HBEGF GADD45B KLF4 B4GALT5 BIRC3 CEBPD IER3 GADD45A CXCL10 IL7R BIRC2 JUN SQSTM1 KLF6 INHBA CEBPB GCH1 VEGFA PANX1 CD44 CD69 ATP2B1 NFIL3 TNFAIP3 RNF19B RCAN1 CXCL11 ATF3 ZFP36 PER1 TRAF1 IL18 FOSL1 YRDC IL6ST KYNU IL1A MAFF SAT1 EGR1 GFPT2 FJX1 TANK F3 CCNL1 IFNGR2 IFIH1 CCL5 LIF PHLDA2 KLF2 EFNA1 BMP2 EGR3 BTG2 NAMPT AREG RHOB TNF PLAU TRIB1 SERPINB2 BCL3 CFLAR FOSL2 TNFAIP6 EIF1 FUT4 TNFAIP8 BCL2A1 BTG1 TNIP2 SERPINE1 RELA STAT5A NFKB1 HES1 NFE2L2 CDKN1A TNFAIP2 GPR183 PDLIM5 NR4A1 ID2 ZC3H12A CCL20 DRAM1 CD80 NFKBIA CLCF1 BHLHE40 IL6 TIPARP SPSB1 IL1B MARCKS CSF1 CCRL2 IRF1 ICOSLG TNC PNRC1 GEM IL12B OLR1 IRS2 DUSP2 IER2 PFKFB3 NR4A2 PLK2 SPHK1 DUSP5 DUSP4 TNFRSF9 TNIP1 SDC4 IER5 IL23A TSC22D1 SIK1 FOS TAP1 CXCL1 NINJ1 PTGER4 B4GALT1 BCL6 G0S2 CXCL2 LITAF EHD1 MXD1 REL MYC PMEPA1 SMAD3 CCND1 ABCA1 CSF2 MSC EDN1 MCL1 JUNB ETS2 PPP1R15A TGIF1 TRIP10 CCN1 RIGI PDE4B SGK1 MAP3K8 PHLDA1 TNFSF9 SLC2A6 SLC2A3 TLR2 TUBB2A KDM6B NFKBIE NFAT5 PTX3 PLEK NR4A3 ACKR3 PLPP3 CCL4 DNAJB4 LAMB3 ZBTB10 BTG3 CXCL3 NFKB2 JAG1 KLF10 PTPRE MAP2K3 IL15RA CD83 CXCL6 RIPK2 PLAUR CCL2 IFIT2 DENND5A ICAM1 DUSP1 EGR2 SLC16A6 FOSB KLF9 LDLR SERPINB8 PTGS2
